Paper: PMC12635010
Source: Rummagene, which extracts columns of genes from supplementary tables. Genes are given as human symbols even where the study used another organism, and not in the table's order.

Column: 43556_2025_356_MOESM1_ESM.docx-1-Gene_name
Genes (5): SPATA18, ATF4, ATG5, GPX4, GDF15

Column: 43556_2025_356_MOESM1_ESM.docx-2-Gene_name
Genes (11): ASNS, GDF15, SESN2, ATF3, ATF4, SLC7A11, TRIB3, KLF4, SPATA18, GAPDH, GPX4
